Source: Rummagene, which extracts columns of genes from supplementary tables. Genes are given as human symbols even where the study used another organism, and not in the table's order.

Genes (10): SLC25A4, TOP3A, POLG, FBXL4, TOP1MT, CHCHD10, OPA1, AGK, TWNK, TK2
Column: fcvm-12-1582219.nxml-Table_1-Gene

Paper: PMC12185464
